Paper: PMC3739776
Gene lists read by software from the paper's tables and supplementary files (Rummagene). Names were converted to human gene symbols, whatever the organism studied; row order is not kept.

Column: pone.0070171.pdf-0-Gene
Genes (9): IL18, GAPDH, TNF, IL13, IL10, IL4, IL17A, IL6, IL2
